Paper: PMC12686400
Source: Rummagene, which extracts columns of genes from supplementary tables. Genes are given as human symbols even where the study used another organism, and not in the table's order.

Column: 41598_2025_30712_MOESM5_ESM.xlsx-Tabelle1-pathway_name
Genes (44): ADM, AGT, APLNR, BTLA, CRYGC, EDA, EGF, FLT3, GDNF, GRN, HGF, IGF1, IL16, IL17A, IL1A, IL2, IL4, IL6, KIT, LIFR, MIF, MSTN, NAMPT, NGF, NPR1, NPY, NTS, OSM, PLAU, PROS1, PSAP, PTH, PTN, RNASE2, SPP1, THPO, TNFRSF9, TNFSF10, TNFSF11, TNFSF12, TNFSF14, TNFSF15, TNFSF18, VEGFA
